Paper: PMC13577898
Source: Rummagene, which extracts columns of genes from supplementary tables. Genes are given as human symbols even where the study used another organism, and not in the table's order.

Column: 41591_2026_4573_MOESM3_ESM.xlsx-Supplementary_Table_11-Unnamed_1
Genes (905): KIF26A, ZIK1, SLC6A4, TFPI2, PALLD, KCND3, MCOLN3, MYLK3, VDR, PPY, CFAP410, CYP2U1, ZC3H12B, PEG10, MVB12B, PDGFA, BDKRB2, IL10RA, CRABP1, SLC27A2, ABCA12, RAPGEF3, IKZF1, PDK3, MAEL, OSBPL1A, NES, MRGPRX3, ERP27, ZNF157, ESAM, INTS6L, PDGFC, ARHGAP4, DLG2, MRGPRX1, REEP6, ENPP1, LACTB2, AGPAT4, GRM4, EVA1A, GRK5, ZMYND11, C14orf132, TTLL11, TNNT1, PDCD4, C1orf116, KIF6, MYL11, COL25A1, KISS1, CASZ1, CARD19, APOL1, MT1X, ACSL6, ERAP1, FAM171A1, C4A, PLPP7, TEF, CDK14, SP110, F8A3, HIF3A, SPINK2, AFAP1L2, KRT15, E2F5, BMP6, DTX3, RETREG1, MBOAT2, MCF2L, STRIP1, FYN, DMKN, SFT2D3, ALPG, CYP27B1, MAGEA11, SLC67A1, DUSP23, RNF213, PHLDB2, SCARF2, CTTNBP2, TUBB4A, HECW1, FLI1, DCHS1, TMEM79, LIPE, CARD11, HEYL, B3GNT3, CDH18, CGA, CPEB2, ACSS1, EFNA3, LAMA3, PHF2, SOX9, USP2, ENPP5, ADGRF5, FADS2, EVI5L, RBPMS2, ACTG2, GP5, RWDD2B, MTCL1, FBN2, ACE2, SDR42E1, VCX3B, ABHD12B, CYP17A1, OSMR, SEMA4C, RNASE1, DDX60L, PALD1, MAOA, LIX1L, PLPPR3, REPS2, CYP1B1, DHRS4L2, FOXC1, FNIP2, CDON, PARP10, ALS2CL, THRB, TMEM63C, RAB3B, MSX1, ANKDD1B, ATP2A3, SFRP1, GFY, CLIC3, NAALAD2, APLF, KRT17, SLC4A8, APLN, ACP3, NNT, PIWIL2, GNB4, MARVELD2, IFIT5, FBXL17, IER5L, TM7SF2, KCNIP2, LAYN, VAMP5, FOXL2, CREB3L3, PDGFRL, RHOXF2, LURAP1L, CAVIN4, UBALD2, H2AC6, CAPN5, SLC28A3, CHRNA9, TLX2, TRIP6, CHRM3, KALRN, TNNI3, SLCO2A1, PTPRN, LAPTM5, SMIM3, ZSWIM6, C11orf96, FHL1, CGB2, DUSP9, HMGA2, TEKT2, GREB1, RHOU, KHDC1L, RAB42, MCAM, LGALS12, SPARC, METTL27, PDE6G, INPP5J, MFSD6, EFNB3, SIAE, CTXN1, F8, GALNT10, FAM234B, NEO1, DNAJC22, CYP2S1, SPSB4, LRIG3, ABCB4, GRAP, CCDC18, CAPN6, CPT1A, PSG7, CCND2, STAG3, MPZL3, PDZK1, MITF, BTBD3, PTGIS, TMBIM6, KIFAP3, MTSS1, PIP5K1B, DMD, CGB5, EPHB1, MAPK15, ZBED8, PAPSS2, TSPAN13, NYNRIN, KCNN2, HMGN5, SEMA3G, CCDC88B, OLR1, ZNF80, ALPP, CCDC102A, QPCT, FAM81A, CLIP2, HDAC4, CRLF1, KRCC1, GLT8D2, ZKSCAN7, KRT23, MAGEE1, FBXW4, SPATA6, TMEM108, FAS, CFAP263, HBE1, LMCD1, TPST2, SLPI, CCNB3, ZNF284, CHRNE, SYT16, TREML2, B3GALNT1, LRMDA, SAMD9, SIRPA, PSG2, CASTOR1, TGFA, ANGPTL4, CNIH3, ATP6V1E2, PRAME, ANTXR2, ATP6V0A4, CDKL3, SCHIP1, TENT5C, KIRREL1, FILIP1, ZBTB8B, EPHX2, SLC2A5, CNNM4, LAMB4, FAM120AOS, ANO4, NRXN2, MED21, OXTR, MISP, HS3ST3B1, PLAAT5, SPATA20, NCDN, WHRN, NAV2, TBC1D1, NOS1AP, ARMCX2, PKD1L2, SLC17A9, DLX2, ADGRL2, VGF, HIC1, IRX4, OPLAH, DISC1, NCEH1, CHST15, TMEFF1, OPRD1, IGFBP6, PSG5, ANXA9, KCTD15, INSL4, PLAC8, E2F7, PSG6, INKA2, FRMPD3, GABRE, IFITM3, NRROS, CKB, DEPDC7, ZBTB7C, S100A14, DYNC1I1, RAB38, BACE2, DYNLRB1, IFITM2, PLCB2, MAP3K15, EEF1A2, ANK2, SMAD3, MBLAC2, HTRA1, PRKG1, OAF, DOK4, EHHADH, SH3RF1, ACY1, GSTM3, DENND2D, PARP9, LMLN, CD99L2, TMEM170B, ZNF112, CSF2RB, LPAR3, UBXN10, PALM, FOXP3, GCAT, PDPN, TAPBP, INSL6, PEX7, TRMT9B, CD7, BMP7, SYK, SYTL3, ANKRD65, PHOSPHO1, RHOQ, LGALS3BP, IGF2, ABTB2, TSPAN5, LPAR1, NRP1, ABLIM2, UBASH3B, FAM174B, GCA, HAPLN1, RFLNA, CNR1, NEURL1B, TRIM38, NINJ1, RBP7, ARC, TENM1, PSG9, HOXA1, SV2A, ADAMTS7, PARP12, SPRED1, TGFB1, NHSL2, SPTB, SDSL, IGFL4, LRP3, HEXIM2, NDRG1, PDE5A, ACTC1, MGAT4A, SETBP1, C3orf70, JAK3, PXYLP1, PPIL6, JOSD2, MAMDC2, KIF5C, FXYD3, IGFBP2, PTGER3, CDK18, PLCE1, FGFRL1, FEZ2, PROCR, PSG11, TNXB, IFIH1, FRAS1, KCNH2, SCIN, PDLIM3, GARIN1B, RHPN1, ABHD17C, HSD3B1, CAMK2D, WDSUB1, MOCOS, MAP1B, NTN4, GATM, NUPR1, PLAC1, MELTF, SLC6A12, ATXN1, FAT2, AMACR, MTURN, TMEM51, CT55, MYEF2, LRRC8C, MLPH, CGB8, SLC16A6, ZFYVE28, EPB41L3, FSCN1, CRACR2A, AADACL3, RNF130, MAGEA9B, CRIP1, SLC17A7, IFI35, SLC2A10, STON1, C1orf56, PDCD1LG2, ANXA8, PCDH1, ENPP4, MAP1A, CX3CL1, TTLL7, CDX2, ACACA, TREM1, CDC14A, TCEAL7, C1QL4, CYP46A1, UPK1B, PKD2, TSPAN18, H2BC18, GLP2R, PLPP2, NPB, HMGB2, STPG4, MX1, NADK2, FAM133A, GATA6, EGR1, CRIP2, MAPK4, HS6ST2, TMEM117, SRSF12, ABCA3, FBXL13, LY6D, TCF7L1, PCDHGC3, NLRP7, TLCD1, PPM1E, AEBP1, AQP3, ST8SIA4, PHYH, EPHB2, BGN, CCSER1, GPR143, MAP3K20, JAG2, DCDC2, A2ML1, CGREF1, SPTLC3, CSGALNACT1, SPEF1, F8A1, CST1, IFNLR1, ST3GAL1, PRKACB, CAV1, NIBAN1, KCNN1, PLIN4, ST3GAL2, CTAG1B, CLSTN2, GALNT3, VAX2, ULBP2, PCGF5, SCCPDH, RBM43, MTUS2, PIGM, MTMR8, HPSE, FEZ1, PIGZ, CCNP, MATN3, UTRN, DDIT4L, STON1-GTF2A1L, TMEM217, HPGD, IGFL2, DNAAF3, CARD6, IRS2, NRN1L, EEPD1, SLC39A8, TGM2, MLLT3, CHIC1, GDAP1, SLC12A3, GDPD3, PRSS22, EFR3B, MME, GNG11, ANKRD24, BAIAP2L2, GPR78, PROM2, JAK2, LRRC75B, C6orf52, APLP1, CCDC141, C4B, STEAP3, HNF4A, TEX11, NT5E, C6orf141, PPP1R9A, DOCK8, MAP3K5, KAZN, GALNT14, SGMS2, PAQR8, LPAR5, WDR72, KIT, HAS3, ETFB, PDE4D, CORO2A, GZMM, IPMK, KLF7, MMRN2, PTPRD, C1orf226, ST3GAL5, VSIG10L, PTGFRN, NIPAL2, HPCAL4, SIX3, SYPL2, UBE2N, ALOX5, NEFL, APBA2, CGB3, FNDC4, TCHH, PCP4L1, GPSM1, CLCA2, C1S, CHST3, SHOX2, SLC46A3, SLX1B, ART4, C1orf21, TNFRSF1B, SLC2A6, NPIPB6, SYT5, NGFR, CCDC116, CD70, PLAU, SECTM1, ACAN, ANO3, FSTL3, PRKCA, EGFLAM, ADORA1, ZDHHC14, XCR1, DCTD, MRGPRF, OAS3, MLLT11, FGF1, DLX4, SLC6A19, NTRK2, SMARCD3, TSPAN11, AJAP1, FOXRED2, RNF128, MAGEC2, SHFL, ARK2N, SAMD4A, HHLA1, TINCR, PLEKHA1, FAM20A, FBXL16, CEACAM1, SEMA5A, SPHK1, COL8A1, PARD3B, LIPA, ZFHX2, MFSD6L, ESPN, ERVFRD-1, GPR75-ASB3, THNSL2, CFAP210, DAAM2, PRICKLE1, CLHC1, ATP2B3, PAGE4, HAND1, SLC7A7, CLGN, UNC5B, TMT1A, PLCXD1, ARHGAP1, SMTNL2, HSPA12B, ZNF559, SLITRK1, THSD7A, MS4A15, GSPT2, INA, RTN4RL2, ELMO1, HECTD2, CNNM1, BCAT1, KANK4, GALNT7, CCDC163, C1RL, TNIK, KGD4, EGR3, FXYD4, IFIT1, ADIRF, PSCA, NKX2-5, EPM2A, GJB2, ZNRF2, SLC7A4, SCARA5, HLA-G, ADA2, SLC49A3, CYS1, DUSP22, RASGEF1B, OR51B4, DAGLA, JPH3, MX2, FAXDC2, PSG4, GATA4, NAP1L3, FBLN5, AMIGO1, RAB7B, NUDT11, MISO1, NEMP2, GFRA3, PTPDC1, ZNF425, ARL6IP1, C3, ITGBL1, PDE11A, ZNF30, H2AC13, P4HTM, MINAR1, CACNA2D3, SAMTOR, SCNN1G, SLC9A2, SIGLEC6, PLA2G2F, CDIP1, LRRN4, PAGE2, FBXO4, NFATC4, APOA2, DENND1C, SELPLG, PRKCG, RNF122, GALNT12, EFNA1, LMX1B, PTK7, ZNF229, SEMA6D, ACVRL1, PRTFDC1, AXL, PSG8, METRNL, ZNF285, ADCY1, CCDC68, CASP8, GABPB2, LRRC3, ZSCAN16, KCTD18, CRABP2, COL16A1, CNTNAP2, SLC18A3, SQOR, PRKAR2B, CDX1, AK4, DLX5, SMIM14, ADCY5, FOLR1, RAPGEF2, ENOX2, SVOP, TXNRD3, POLDIP2, WNK2, PHETA1, WSCD1, PLA2G4A, TRPV6, GNA15, CKS1B, SLFN5, VWCE, SLC6A9, PTGR3, SLC43A3, POPDC1, ODAPH, CCR7, PLEK2, ZC4H2, GOLT1A, OXCT1, ZNF385A, IL2RB, ETS1, ANXA8L1, CTSV, GBP2, HLA-DQB1, RNF217, TLR7, SCD5, RIMS2, LGI2, NCCRP1, ST6GAL1, MMP2, CUL7, SEC31B, PRLR, TGFBI, FOXO1, BDNF, CAPRIN2, PEAR1, FGFR3, GAREM2, TGOLN2, XAGE3, MAGED4, GPR27, GUCA1A, ILDR2, PLLP, EFNB2, MBP, ABCA4, PROM1, PLAGL1, MAP1LC3C, IGSF11, ATP8B3, ACTA1, MUC15, TFPI, EVPL, STX11, LDOC1, FAM110B, TBXA2R, ZDHHC24, RAB5A, ZNF554, NDRG4, FAM120A, DPPA3, TGFBR2, CPED1, VAX1, MIXL1, SEMA6A, SAYSD1, DAPP1, DACT2, RTL8B, PM20D1, ARAP2, RTN4R, NRK

Column: 41591_2026_4573_MOESM3_ESM.xlsx-Supplementary_Table_12-Unnamed_1
Genes (607): CNR1, ZIK1, MCF2L, GNB4, PROM1, FBXO32, XG, ZNF837, CTHRC1, STARD8, NRXN3, RARRES1, P3H2, JPH3, WNK4, TRIL, PLA2G2F, IL11, HOXA1, TAMALIN, AMER2, DTX3, LGI2, LAMA3, GALC, FN1, TSPAN13, PIWIL2, EVA1A, GUCA1A, RFLNA, B3GALNT1, RHOXF2, HIC1, SP100, XCR1, MAP3K5, LDOC1, CDH18, SYT16, GARIN5A, CD14, PRSS23, PHOSPHO1, MBLAC2, VDR, VCX3A, SLFN13, LRRC8C, PLEK2, SEC14L5, NPFFR2, KLF7, AKAP19, UPK1B, SMIM3, PCDHGC3, ETFB, PRSS22, CALHM3, GPC4, PLEKHA5, WNK3, GAS6, TRIM9, TEX11, ZC2HC1C, MAGEA11, BST2, MELTF, LZTS1, MAGEC2, SEMA3C, DLL4, OR51B4, NTN4, SLC1A3, NUDT11, ZSCAN18, CYP26A1, ADIRF, TCEAL7, DEPDC7, NLRP7, EPB41L3, LEP, CYP27C1, PGAP1, HLA-B, SNCG, DCTD, LRRCC1, AXL, ABHD12B, FYN, HS3ST3B1, AK4, TMT1A, CATSPERZ, GAS1, HMGN5, PIGM, APLP1, COL1A2, NKX2-5, ADPRH, DISC1, TMEM192, ACTA1, GRK5, VCX3B, XYLT1, ASB13, TNNT1, CROCC, GPR153, NIPAL2, TMEM158, LGALS12, ZNRF2, UBA7, SCRN1, VWDE, MME, FAM120AOS, CACFD1, TSPAN2, MAP3K20, RFTN1, ADHFE1, LRRC34, DYNC1I1, TENM1, MSRB2, XAGE3, PARP8, TMEM170B, ARHGEF10L, CARD6, CD7, NUPR1, SERPINB7, SEMA5A, OSMR, KCND3, GPR158, DNAJC28, SCIN, SAA1, GCA, ANO3, PROCR, APOL1, DPYSL3, CMC4, ZNF30, HECTD2, G0S2, GATM, WDR97, SLC16A6, PARP9, ACY1, OXCT1, SLC39A8, MVB12B, OLFML3, LTBP2, BNIPL, DAPP1, ANXA8, LMO2, SAMD9, H2AC11, FNIP2, ADCY5, LRMDA, RNF128, KRCC1, SOX7, MITF, FBXO2, KLF15, ARHGAP40, ZFYVE28, CHRNE, ANO1, MAN1A1, PADI1, SLC6A11, SLC2A14, SIM2, KCNS3, MAP1LC3C, ACSL6, CT55, PSG9, PKD2, GSPT2, C1QL1, NRL, FAS, TRIM47, BCAM, PSG4, CNNM1, GRIN2C, ENPP4, AGPAT4, CRLF1, FAM133A, ERAP2, MISP, GYG2, NT5E, SIAE, C4B, APOL6, MTURN, TAPBP, GBP3, CHIC1, EGFLAM, CSPG4, MYOZ1, BATF, LAMB3, ADAM12, SPNS2, AMACR, NRARP, IDUA, PAGE2, HHAT, KAZN, OPLAH, DPPA3, EPHX2, USP44, PARP14, EHD3, ALPL, GPR176, CRYAB, GCNT4, IRS2, PARD3B, AOC3, PDE1A, FBXL17, COL25A1, ARNT2, KIRREL1, MAMDC2, DLL1, CD40, ETV7, FAM135A, C1orf105, IRF9, CDX1, ISM2, DUSP23, STON1, MAGEB2, SCARA5, CTAG1B, ICOSLG, NHLRC1, EPSTI1, THSD7A, CIMAP1B, OXGR1, SGTB, CCDC80, PADI2, PLAUR, PTGR3, KGD4, C4A, GPR143, SP110, PDLIM3, SLC6A15, SH3RF1, IFIH1, JAK3, ICAM1, S100A14, GNA15, MCC, ST8SIA4, DACT2, NFATC4, ARHGAP33, TGFBR1, TMEM144, NTRK2, BACE2, OAT, ST3GAL5, RBPMS2, FBLN2, PSG11, USP18, CNTNAP4, LY6L, LIN28A, TLE6, FGF1, DMD, TSPAN1, SIGLEC6, ALOX5, JOSD2, TWIST2, ANTXR1, MYEF2, SHFL, UCHL1, ITGBL1, GID4, SLC30A3, OLFM2, LOXL1, GZMM, TLR3, ZNF223, LMLN, LRRC4B, PDPN, SDCBP2, NNT, MMP23B, MEGF6, ABHD17C, TGFA, KIF26B, IFI6, NRP1, NINJ1, MUC15, COL6A1, DLX6, CCDC68, RBP1, SLC6A12, LIMS2, FABP3, ELMO1, EMP3, GRM4, ENPP1, FAM171B, PEAR1, RBM43, HTRA1, ABLIM2, FAM222A, PDE2A, FAHD2B, UBE2N, LYNX1, SLFN5, FBN1, IFIT3, KCNE5, EMB, RIMS2, FAM174B, OAS3, ESPN, TBKBP1, IFITM1, WDR72, MTMR7, NACAD, ZNF185, SYPL2, MFSD6, MAGEA9B, SIGLEC5, CA13, HSPB6, LGALS3BP, MPZL3, SLITRK1, TMTC2, HLA-C, IFIT1, GGT5, AMIGO2, CCKBR, KIFAP3, ELOVL4, NRK, EPM2A, TNIK, APOBEC3B, KCTD14, COL18A1, HOXB4, PRTFDC1, AP1S3, MLLT11, TTC39B, S1PR1, TMC6, RETREG1, NFKBIL1, SLC27A2, UBE2L6, C2orf72, MX1, EFNB2, CCN2, CGREF1, DNAH8, TLR7, NKAIN1, H2BC21, LIPA, SLC26A1, ACSS1, CTTNBP2, RRAD, ARHGAP4, STEAP3, SERPINB9, ADORA1, SLC6A19, DUSP6, CREB5, HSPG2, CHST15, LAMC2, FGD3, CABLES1, HSPA6, NKAIN4, WFDC2, PARP10, SLC34A2, SLC15A3, KIF26A, GPRC5B, FA2H, EPHA4, HLA-G, GREB1, ZNF197, SCD5, PLEKHA1, CELF4, CD44, CHST2, NPNT, THSD4, TP53I11, ABCA3, DOCK3, NEIL3, NCEH1, MAN1C1, CFAP410, NEO1, SYK, MAEL, ARAP2, PLCXD1, MSX1, PARP12, STAP2, FHL1, CYP1A1, FILIP1, COL5A1, PLCB2, CYP17A1, UNC5B, DCDC2, CAVIN1, RNF144A, MYCT1, ARHGAP20, HPGD, APOA2, MLPH, RNF157, MS4A15, ACTA2, MX2, LRRC75B, ATXN1, FBXL13, FZD1, SEMA6A, CAV1, ST8SIA1, GJB2, GDA, WSCD1, TEX14, AHNAK2, DLC1, DENND11, PCDHGA10, ANKRD1, ATP8B3, BDKRB2, POPDC3, PTPDC1, TSPAN18, PRKACB, CPED1, RBP7, E2F5, SLC1A2, SLC18A3, FZD4, DSC3, ERVFRD-1, KLHL42, C1orf21, ZNF222, PODXL, ZNF155, HOOK1, HAPLN1, ADAMTS7, GBP2, MTMR8, THNSL2, ENPP5, NRIP1, MESP1, TRIP6, SGMS2, CAV2, OXTR, PCGF5, ACACA, KISS1, PDZD2, YPEL4, MMP2, ZNF329, ANKRD65, PRICKLE1, IFIT5, HS6ST2, TMSB15B, PLCXD3, CLSTN2, CCR7, THBS1, TMEM108, L1CAM, GMPR, HBE1, IL2RB, MATN2, ARAP3, HMGB2, JAG2, TRPV6, CX3CL1, PLCE1, CLDN3, MT2A, MFSD6L, IRX4, CCL28, COL27A1, FAM120A, CD99L2, ZP3, SOX12, VASN, DLX5, SRGAP1, CDA, ANTXR2, SERPINH1, TRIM38, PLAAT4, TGFBI, EEPD1, RND3, CDON, RASD1, ULBP2, PDK3, KIT, HDAC4, NOS1AP, SLC2A6, CAMSAP3, CLDN11, GALNT14, SFT2D3, CARD19, HSPA12B, TSPO, KRT17, PRAME, CEP44

Column: 41591_2026_4573_MOESM3_ESM.xlsx-Supplementary_Table_14-Unnamed_1
Genes (911): DENND11, LVRN, TRIM58, NT5E, GDAP1, ZIK1, IFNL3, RMI2, PRKACB, CELF5, PRRX2, MCTP2, RBPMS2, PDK3, NPR1, LRRC4B, GRK5, SPTBN2, CCDC152, ZNF175, DOCK3, JPH3, ADAMTS5, DTX3L, STAG3, OTOG, TAGLN2, LDHAL6A, SMIM3, ALOX5AP, NRK, S100A9, SLC2A6, VAX2, FMN1, SIGLEC5, GALNT7, GUCY2D, FAM149A, KLK6, USP44, SPAG17, FBXL13, FOXC1, ITGBL1, HERC6, MUC15, WFDC2, BST1, PDE5A, CYS1, SCUBE3, VCX3B, HOXA7, TMEM121, TMPRSS3, RAI1, OR8A1, TOGARAM2, PLCXD1, PDE1A, KLHDC7B, MMP25, GNGT2, CPXM1, PKP1, ZNF329, ZNF699, TAPBPL, STAP2, MYH6, SEMA6A, SLCO3A1, DIO2, SC5D, AMACR, CRLF1, TBC1D16, CFAP99, ETV7, CNTNAP5, MTMR8, INTS6L, UNC5A, CHST15, TMEM178B, ILDR1, SOX8, CXCR4, PLCB1, SLA, LRP5, LRIG3, RDH16, CAMK2D, NDN, LRRD1, SAMD5, STEAP4, ADAMTS9, PTPRN, ALG1L2, VCX3A, EGFLAM, TLCD4, APLP1, C1R, KCNF1, MSLN, PSTPIP1, PAQR8, FAM167A, FAM13A, ISM2, PID1, ENOX1, THSD7A, DLX6, MCAM, FAM135A, ACHE, DNAJC22, EPB41L3, TRANK1, MCF2L, IGSF11, GRB14, KRT24, SP100, LY75, RAB40B, SESTD1, PDCD1LG2, RRAGD, PCDHGC3, IGFL3, REPS2, SIAE, LAT, FCER1G, SLC8A3, LAP3, HS3ST3B1, REEP6, FAM3B, AK7, CDH26, RTN4RL1, SLC15A3, IFIT5, SCHIP1, NPR2, MAGEC1, PON3, HECTD2, NGFR, NEO1, SAMHD1, HBE1, CFAP410, HSH2D, C1QL1, PTK7, SMIM10L2A, SGCE, SCARA5, GPR132, NNT, CTAGE1, PPM1K, ARMCX2, GPR68, OXCT1, TLX3, IDUA, DPPA3, ART5, LDOC1, GARIN5A, FOXL2NB, TSPYL5, MT1X, IL34, HMGN5, GLI1, NIPAL2, NPIPB7, ANKRD53, PIK3C2G, JAZF1, NLRP3, ZSCAN4, VASN, CCNA1, ACADSB, RASGEF1B, CD7, ALDOC, GALNT18, HIF3A, RESF1, KRT74, SPOCD1, COL17A1, UCP1, C14orf132, MCOLN3, ACSL5, KLK8, TBR1, CLIC6, MAST4, GNG4, HSPB6, SLC1A3, LTBP2, TMEM98, HS3ST2, FAM174B, CD69, MX2, SH3RF1, TMEM74B, SLC27A2, PAPPA, CRACDL, OASL, ABCC6, FBXO41, PIPOX, ABHD17C, TNFSF10, SERPINB7, TMC6, WSCD1, BACE2, LAMP3, MYOCD, MGAT5B, CREG2, ADAM19, CELF4, TSPYL6, PARP14, C10orf105, ANO3, CAV3, HOXA1, KCNK12, ZNF442, AOC1, DAAM2, APOL3, PLAC8, HOXC6, IL15RA, LHX6, PDIA2, MITF, RLN2, EGFL6, NUDT11, GDPD2, PRDM16, LRP2BP, CA14, ZNF117, KBTBD3, IFI6, CEP126, CARD16, UNC13A, LMLN, ZNF559, RLN1, SLC6A2, CD99L2, GCA, FAM111A, SLC1A2, CACNA1H, MX1, UBE2L6, ISG15, DEPDC1, COL6A2, DACT2, GATA4, TNNT3, ALK, APOL2, ZNF25, IRAK1BP1, ECEL1, CYP1B1, PRSS21, CXCL14, PROM1, SOX17, UBA7, SYPL2, MPZL3, SOWAHA, CBR3, TOR4A, GFRA3, FKBP10, KLHL3, SCN5A, SMCO4, NUSAP1, SLC15A1, CASP7, DLL1, ZNF229, SUSD3, CSHL1, L1CAM, DCAF4L1, SYBU, MLKL, TRIP6, EXOC3L1, SH2D4B, ANGPT2, MTUS2, CALB2, GPAT2, USP51, TGFBI, FAM9C, IRS2, GLT8D2, PYCR1, MYBPC2, KLHL5, SERPINB2, KCNJ6, PTGDS, PLA2G7, GIP, AZIN2, NTRK2, ZNF284, NEFL, PNMA5, NUPR1, KRT17, PIGM, ASB9, CTPS2, TP53TG3D, BAHCC1, GSDMA, PLEK2, SLC5A11, MYO16, ZNF827, TP53I11, DIO1, SPARC, FBN2, VAX1, SESN3, BRSK1, THRSP, AKAP19, SBSN, TMEM140, POM121L2, IFITM3, HERC5, GPR143, SMTNL2, SLC25A47, SAA1, PAN2, RNF128, ISG20, OR51B5, GPC3, BST2, RAB37, LGALS12, RSPO1, SLC67A1, FRRS1L, SIM2, FAM25G, ANPEP, LZTS1, RTBDN, APOBEC3H, CLDN10, GRIN3B, SLC16A13, FAXDC2, EEPD1, XRCC4, CCSER1, GALNT14, PAIP2B, SMOC1, CCL28, TKTL1, S100A7, MESP1, PDLIM4, DUSP23, CLDN23, ENPP1, NSG2, HES4, EVA1A, MAT1A, PLAAT4, CST4, ZFYVE28, CASP8, ABCA3, RARRES1, NAALAD2, GP1BA, DPP7, ACKR3, HLA-G, PARP9, IFIH1, DIPK2A, POU2F2, ADGRE1, ACY1, FGFRL1, SLC22A17, FBN1, TMSB15B, APLF, LRRC43, SLC23A1, TMT1A, SOD3, PAGE4, IFNL1, BMP7, PRDM6, C5orf34, ZNF883, ZNF223, NFATC2, LGALS3BP, CXCL16, OAS3, ADAM12, PPFIA4, DCHS1, RETREG1, SLFN13, ZNF404, ADIRF, TMT1B, EIF2AK2, COL5A1, LCNL1, H4C14, TXNRD3, SSUH2, ATP23, ADCY5, ACBD4, UPB1, EPHB2, MEIOC, TENM1, KCTD15, ATP8A2, ADGRF4, EFEMP2, NRXN2, PLTP, ADORA2A, TLR3, GSPT2, GAS1, TMEM144, MYH7, LRRC75B, HSPA6, RAB26, PNMA6E, RAB38, BDKRB2, ADAM22, FYN, MARCHF9, CTAG1B, PLD4, PIERCE1, ZNF583, MAMDC2, GPR20, ETFB, PLCE1, ADAMTS13, SERPINH1, SCNN1B, WDR86, APOL1, QTGAL, TRIM22, ARAP2, PARP12, SLC39A8, TMEM225B, UBE2QL1, SIX1, FAHD2B, CCDC196, KLF7, DCDC2, SLC46A2, MALL, ZNF155, CTTNBP2, ZNF530, GAB3, IRF5, TMEM63C, ZNF534, DIRAS1, NEXN, IFI27, SPINK5, PIMREG, IRX4, MYH14, H3C10, PAX4, XCR1, TSPAN18, HELZ2, ITGB5, OR51B4, MYEF2, TRIM38, ABHD12B, KIF26B, LCK, BSND, SSX2, SGMS2, B4GALNT4, MEGF6, AOC3, TNFSF9, DGKI, DRD2, TCHHL1, DDX60, TM7SF2, SERPINB9, SFRP1, CCNB3, SAMD14, TXLNB, BTN3A3, GPRC5D, TDRD7, APOA2, RNF112, NPIPB6, SLITRK1, DMRT1, CPXM2, NKX2-5, ZFP92, GAS6, DTX3, SULT1A2, C4B, PLPP7, PRUNE2, CFAP210, CACNA1G, CLUL1, GBX2, FCGRT, EMP3, ZFR2, XAGE3, FBP2, TMC3, BATF2, NPIPB9, VWF, MMP2, RFTN1, C5orf58, IGFBP2, ANXA8L1, MAP1LC3C, ARHGDIB, CNNM1, STAP1, ELOVL2, LMF1, ATP10A, SNCB, FBLN5, SEMA3F, PROS1, BMP8B, IFITM1, NRXN3, ODC1, HS6ST2, CATSPERT, GMPR, GIPC2, IRF7, WNT3A, SLFN11, ADCY1, TMEM200B, INSYN1, SCNN1G, KCNK4, ADAMTS6, LY6L, SCRN1, CD14, CDK18, TRIM21, PDE3B, NFIX, CLDN3, ZNF556, NPFFR2, LPAR1, TFPI2, ESPN, RNF130, NKX3-1, TFF2, ALG10, PLEKHB1, SPESP1, SPATA13, NPW, ABCB1, APOBEC3G, RBM43, LGSN, GPC4, MT1F, REC8, ROR2, ZSCAN16, VEPH1, TWIST2, TNS1, HMMR, ECE1, GOLGA6L7, WIPF1, ENTPD2, SLC4A4, MAGEB2, PLSCR1, ZNF385C, OPTC, LRMDA, NINJ2, LPL, PTPDC1, TSPO, FBXO40, HLA-B, QTMAN, MTNR1B, UNC93B1, XAGE1B, GPBAR1, MZB1, UCHL1, PCSK5, C1QTNF12, ARL14EPL, TRIM14, FASLG, FTCD, LIPA, ARHGEF25, KNG1, AMIGO1, WNT8B, PHETA2, TBC1D3D, SALL2, ACP4, UNC5B, SLC38A4, NOXA1, INHBB, STEAP3, SLC48A1, IRF8, VSTM5, SLC9A2, LRP3, SGPP2, QPCT, TF, GJB2, EPHB3, HMGB3, UTS2R, DEPDC7, USP18, UPK2, ZNF285, HSPA12A, F10, CIMAP1B, GUCA1A, TCIM, ASXL3, SERPINE2, SLC6A12, SPATA31G1, GPR27, TTPA, LOXL3, LMOD1, DDO, COL6A1, ATP6V0E2, PLCD4, MGAT5, EME1, LRCH2, STAT1, F7, CCDC13, MFSD6, OAS1, CCDC92, FILIP1, DLX5, TGFB1I1, PDLIM3, PSME1, OTOGL, FHOD3, GCNT4, IGDCC4, FAP, MLPH, MAST1, SLC16A2, KRT222, TDRD5, IGSF5, IL2RB, MPZL2, NLRP6, GNB4, RNF208, MT1H, LRRC32, SYK, C19orf81, ZC3HAV1, PM20D1, ENPP5, SERPINB8, CYP21A2, SP110, ZP3, PAPPA2, CCDC74A, SPRED1, APOL6, NHLRC3, MAGEE1, DNAH11, RIGI, SLC10A1, ZC4H2, PHEX, RAPGEF4, PTGR3, CX3CL1, COL8A2, PLAUR, FAM110B, DRC11, PCSK9, WDR64, PDE4B, IFIT2, ALX4, SLC25A15, APOBEC3F, DAW1, ALX1, RAB19, CLEC7A, SHFL, ACSS1, TSPAN1, UGT1A7, COL14A1, ULBP2, SPATA6, SH3GL3, RNF213, PIWIL4, IFT70A, FLNC, SAMD9, ICAM5, CLTRN, ZNRF2, LPAR3, DUSP2, CHRNE, CYP27A1, PRPS1, CXorf49, ZDHHC19, MRAP2, ARC, UPK1B, FAM133A, ARHGAP4, MYO1H, PYCARD, FAM163A, IRF9, LOXL2, PNPT1, TGFBR3L, EFNB2, UTS2, CPED1, HOXB6, EZHIP, ART4, SAMD9L, RFLNA, DKK3, ST8SIA4, MUC3A, TRIQK, MORC1, ACVRL1, MS4A15, PDE6G, IL2RG, GSTT2B, SRMS, MAGEA9B, GATM, TCF7L1, MILR1, DTL, TEX11, SEC14L5, F8, MEIOB, HCAR2, ZNF185, PDE6B, CERS1, ELMO1, PEG10, GPR39, BTN2A2, RHOXF2, SLC49A3, IGFLR1, ZNF582, ADAMTS4, ADA2, FZD4, SLC6A15, SVOPL, VWDE, ERAP2, MPP2, C1RL, LINGO1, GPR55, ADRB1, SLAIN1, SLC34A2, DTX4, HOXC10, PAGE2B, SLC39A2, PPP1R3F, FAM25C, PYGO1, ABCG1, ZSCAN18, FGF4, CLCA2, NHS, PMEL, USH1C, CHST7

Column: 41591_2026_4573_MOESM4_ESM.xlsx-f_Logistic_p_rank-Protein
Genes (27): SIGLEC1, LYPD3, CD300E, NOS2, HMOX1, SEMA3F, S100P, SPINT1, CSH1, MSR1, IGSF3, SNCG, IGFBP1, CHMP6, OTUD7B, ISM2, PLIN1, LIFR, FBN2, MARCO, ERVV-1, SPINK2, TMPRSS15, SLC39A5, PGF, SIGLEC7, MMP12

Column: 41591_2026_4573_MOESM5_ESM.xlsx-g_PE_only-Protein
Genes (9): HMOX1, ISM2, SIGLEC7, SIGLEC1, SEMA3F, TMPRSS15, MSR1, SERPINB9, CD300E

Column: 41591_2026_4573_MOESM5_ESM.xlsx-h_FGR_only-Protein
Genes (48): STAT2, MTDH, RNASE3, S100P, DBI, ISM2, PLAUR, ERVV-1, ZBP1, LIFR, RNASE6, SPINK2, NPC2, FBN2, RNASE1, TOP2B, TREML2, TINAGL1, CD274, UBE2L6, DDR1, TNR, ERI1, BACH1, CD4, MMP12, SPINT1, PMM2, INSL4, TNFRSF6B, AP3B1, IGSF3, MMP10, C1QTNF6, GDF15, FOLR2, C1RL, DDX39A, LATS1, KIAA0319, UHRF2, DLL1, CSH1, TFPI2, CD300E, ENDOU, LYPD3, PPL

Column: 41591_2026_4573_MOESM5_ESM.xlsx-i_PE_with_FGR-Protein
Genes (6): IGFBP1, NOS2, MMP12, PTH, ISM2, CSH1

Column: 41591_2026_4573_MOESM5_ESM.xlsx-j_Composite-Protein
Genes (250): FBN2, NRGN, PLA2G1B, AKT2, AZI2, CTSS, SMAD2, CA4, NADK, ANXA4, PEBP1, ERI1, DNAJB14, GAPDH, SIGLEC7, LPCAT2, VEGFB, BACH1, TMED8, B2M, PGD, NUMB, KRT19, WWP2, IL18R1, PALM2AKAP2, DFFA, CNP, PPP1R2, ANXA2, CCL25, SEMA3F, TBL1X, TDP1, VASH1, FOXJ3, XIAP, RNF41, PRAP1, FCRL2, CSTB, PEPD, ERVV-1, TPD52L2, ENSA, ENO1, TOP2B, DOK1, EIF2AK2, THTPA, TNFRSF6B, CHMP6, TAB2, DAB2, ANKMY2, CRYGD, C1RL, SHISA5, YARS1, CD79B, DLL1, GIPC3, C1orf116, IFIT3, ISM1, CSH1, FYB1, WFIKKN2, SART1, APLP1, CACYBP, TNFRSF1A, FGF23, SPART, VPS4B, VEGFA, HDGFL2, EIF4E, IL1R2, CCL2, COX5B, NPC2, HSPA1A, NCK2, ATP6V1G1, HHEX, SPINT1, GIGYF2, PMVK, BRAP, GCC1, RNASE3, CASP3, NOS2, ASRGL1, C1QTNF6, HNRNPK, DPY30, IRAK1, CXCL9, PMM2, VAMP8, GCNT1, GDF2, NBN, RNASE6, CFD, AGRP, PRTN3, SNRPB2, PLA2G4A, SRP14, RALY, SPINK2, TJAP1, LRCH4, CORO1A, ELOA, GPIHBP1, NFYA, CLEC6A, SERPINB8, GCHFR, SDCCAG8, MINK1, DDX39A, ANXA3, FSTL3, IL1RN, MTDH, AXIN1, HMOX1, TFPI2, SAFB2, BMP10, SNAP29, PRDX5, CC2D1A, SIT1, JPT2, SIGLEC1, UBXN1, CLSTN3, S100P, TNR, CASP7, MVK, FABP4, HS1BP3, CETN2, SERPINB6, PLXNB3, FABP5, RNASET2, ZP4, SERPINB9, IKBKG, TSPYL1, MARS1, ARF6, LGALS9, CLEC4G, CIAPIN1, PDZD2, VPS53, GLRX, ORM1, LEP, ISM2, CLMP, ZBP1, OTUD7B, DENR, TALDO1, PLAUR, TMSB10, EGLN1, CRYBB1, MSR1, SDC1, ARL2BP, PRG2, MITD1, PRKAR2A, PLTP, AP1G2, CD300E, NPM1, NUDT16, CEP170, PLIN1, DBI, FKBP5, STAT2, USP28, CD226, POMC, CD4, DNMBP, TRIM25, DGKA, NTF3, PLSCR3, ABL1, LILRB4, LATS1, COMMD1, CD74, HSD17B3, ROBO1, SERPINB1, GPD1, BIN2, HPCAL1, MARCO, UHRF2, SAMD9L, PTPN6, TAX1BP1, LYPD3, FURIN, NEDD9, CXCL6, IQGAP2, AZU1, KIAA0319, FOLR1, CLEC12A, FOLR2, NAA10, UBE2L6, EFCAB14, TARS1, GH1, HCLS1, TXLNA, NAGK, LIFR, C1S, AP3B1, PLCB2, MMP12, TBCB, RNASE1, MSRA, HMGCL, IGSF3, NUCB2, SMNDC1, ANGPT2
